Paper: PMC2893110
Gene lists read by software from the paper's tables and supplementary files (Rummagene). Names were converted to human gene symbols, whatever the organism studied; row order is not kept.

Column: 1471-2407-10-237.nxml--Gene
Caption: vice versa. Running the NB predictions in this way yielded accuracy values of 48%, 55.**6**  Genes in early stage binary p53 signatureDDB2SLBPTTC38TRADDFLJ21865LTB4RCYB561GOLT1BSQSTM1PAPD4RHEBPACS1TRIP13P2RY5SYNCRIPACTR2PLEKHM1TJP3RAB22APARNDFNB31CHCHD8EGFL8ZRSR2DRG2ICMTSMA4GPC6CRATPRC1CSE1L17p12 ESTMZF1FANCIABCA7SAFBPFDN2CDC2FAM60ASTK38LSF4CSNK1A1
Genes (39): RHEB, SYNCRIP, TJP3, TRIP13, ABCA7, GPC6, EGFL8, SQSTM1, TENT2, SLBP, PFDN2, CSNK1A1, CRAT, STK38L, DDB2, PARN, TTC38, SUGP1, DRG2, WHRN, TRADD, ACTR2, PRC1, ICMT, COA4, PLEKHM1, RAB22A, SAFB, CYB561, LPAR6, ZRSR2, SINHCAF, MZF1, GOLT1B, SMN1, LTB4R, PACS1, CSE1L, FANCI

Column: 1471-2407-10-237-S2.XLS-Sheet1-Unnamed_2
Caption: of probe sets was accomplished by applying an upper and lower threshold of expression (75-**2**)  Additional File 2Probe Lists. An Excel spreadsheet containing the probe lists used for each of the analyses described in the manuscript  Click here for file
Genes (802): RNF4, SRP72, ZC3H15, TMEM63A, UBE2V2, CIAPIN1, PDE4C, ACVR1B, CHST8, NDUFAB1, FBXO11, CHCHD3, E2F4, NF2, CROCC, SMG5, MCM3AP, RASGRP2, EVC, FUT2, EPN3, PPP1CC, PITPNB, DNM1L, SLC1A4, RSU1, DAP3, PDCD5, IL3RA, DAB2, CCT5, YBX1, BLK, SOX21, ST3GAL2, HAAO, GNB3, CDC50A, IVNS1ABP, SLC12A4, ESPL1, MCM3, ACOT11, GP9, HSD17B7, RAB6A, GSTT1, ARHGAP29, TCAF1, TACC3, THAP12, TRPV5, ADNP, KLK12, CACNA1I, MFSD11, TJP3, CAMP, KCMF1, NPFF, TCEA1, LIM2, B4GALT3, ADAMTS13, TRPM2, DNAJB2, TP53, PRKAR2A, SERBP1, PRPF40A, PTPRF, AMN, FGFR1, LMTK1, RAB5A, EEF1E1, LTB4R, BRME1, MNT, RANBP9, GOLT1B, ADARB1, IZUMO4, AMH, KIAA0319L, SNX3, BMP1, GATA1, BAZ1A, CEACAM1, DHX58, MTCH2, ZPR1, DDB2, TTK, RNF138, ITSN2, TNFRSF13B, CAMK2A, MAP3K10, POLR2C, TMEM147, SPHK1, PIGO, FBXL14, CCT8, CAP1, FGFR2, PGAM1, AMHR2, MTMR2, CFAP410, RPS12, OXSR1, ILF3, ACAA2, TOGARAM1, RFX5, MEF2B, OSBPL11, SDHD, ICMT, TNPO2, SLC25A32, LARP7, FUT3, ARMC1, RAB13, POLG2, UNC119, KCNG1, MRPL48, CACNG4, GALNT1, INTS13, NXPH3, GLO1, PPP1CA, AP2S1, PPT2, ZNF839, NT5M, PIK3R4, TREM1, LSM4, MAP1A, GATA2, DNMT1, PSMA7, ENTPD4, CD5, ANGPT4, SKIC8, PHF20, VAMP2, MRPL9, UBE3C, PSMD4, TSPYL5, TTC38, STAU1, KLHL28, RAD21, FAM111A, ZNF148, HBB, USP34, CAB39, B9D1, ILF2, GRIN2A, CTNNB1, RERE, EZH1, NOTCH3, PABPC1, NCAPG2, TARS1, PLSCR3, RAB3A, SMAD2, DPY19L4, CALU, TPI1, TSLIG3A, SNTA1, ISG20L2, DDX47, POU2F2, MEF2C, JTB, MID1, CELF3, SNX4, DNAH3, TMEM248, XYLT2, TP53TG5, DEK, SOX17, HMGB1, YWHAZ, TMT1A, LTB4R2, RIN1, DRC3, SNRPA1, SMAP1, NCKAP1, OAT, UBA2, RETREG3, ENOSF1, B2M, CAMK2G, KARS1, NARS2, MED21, U2AF2, DNAJB12, EBI3, EYA2, EGFL7, CACNA1H, ABCB9, SPG21, ITIH4, CSF3R, HEMK1, SLC39A7, PGLYRP1, TUT7, CPSF6, APOL2, C8orf33, MRC2, RPS11, UMPS, COPB2, ADSS2, CIZ1, MTHFD2, PGAP3, NUDT21, ACAD10, CBX2, HTR4, TSNAX, RAB11A, ZBED5, CACNG2, BAZ1B, LPAR6, ARL6IP1, GALNT11, OGFOD1, ACAP1, TOMM34, FRAT2, ZMIZ1, HMGN4, CD6, WDR6, NRAS, MCM2, ANXA11, PTDSS1, KLHL24, CCDC85B, PIK3CD, SYDE1, TMEM92, CFLAR, GFPT1, AKAP8L, FASTKD5, CYP27A1, FBXL18, LUC7L3, DLG4, WHRN, TOP3A, SUPT6H, USP8, GRIK5, ESRP1, USP10, TCF12, LRRC40, EEF1A1, ATP1B3, ANAPC2, PARP1, TCTN1, APBB3, HIGD1A, PTEN, EIF3A, SLC39A6, PIERCE1, ALG12, PPP4C, AAK1, ATF7IP, SRD5A1, MAP3K14, GNB1, TRADD, PLEKHM1, TMEM70, TRANK1, PICK1, RAB2A, SMARCC1, SDHC, NR4A1, CTBP2, IVD, ALX3, SQLE, TARDBP, METTL9, PDIA3, PHB2, C1orf174, MYL10, ELOC, PTCRA, IKZF1, ITFG1, GPRC5B, TMEM123, PSMA2, POLR1B, SSR1, ITGAX, WAC, SRPK1, KDSR, ESS2, ZFPL1, HSP90B1, MGAT2, CFD, OGFR, TUT1, MINK1, CDK19, COPS5, IL1RN, ALG13, TFR2, CUL5, NDUFB1, RDX, GLB1L, CRAT, C11orf16, DAPP1, DICER1, GGT5, SEPHS2, ANXA9, ZNF671, PACS1, LRRC8D, PDE8A, FKTN, CHCHD2, TMEM14B, GNL3L, ZNF611, RHBDD3, CASP8AP2, POLL, SERINC3, CUL1, M6PR, ERGIC2, ITGA7, EGR3, SGF29, ZMPSTE24, TBKBP1, CCNC, SAE1, AKIP1, ZMYND11, RAC1, CYP11B2, GMCL1, DET1, LILRB3, GTPBP1, HLA-DOA, UQCRC2, EMG1, ALK, ATP6V0A1, AGRP, PPP2R2D, SACM1L, NAE1, DNAJB9, SF3A2, NFASC, PRELID3A, AASDHPPT, SPOP, ZNF239, ARCN1, DHX9, ITPK1, POLR3E, MAP3K7, SMARCA2, SLC33A1, GOSR1, FANCI, EIF5B, TSPAN32, CDC42BPA, METTL5, MYCBP2, ENO3, MZT2B, PTAFR, PARVA, RBPMS, BBC3, ATP8B1, LSM8, MAP2K7, RABGGTB, KRAS, TSNAXIP1, PCDH1, CSF2, RCN2, MLH1, MTDH, ASCL1, KIAA1614, CDKN2C, BMPR1A, UNC50, LMBR1L, ACTR2, GNA11, RPL7, ABCA7, ACSL3, CCT6A, GAB2, NENF, SPTBN4, ERMP1, CCT2, PSME4, IFFO1, GAL3ST4, MAP3K6, TSEN34, PRSS8, SEC11A, SFT2D2, TM9SF3, GORASP2, HBS1L, TMEM14A, TMEM33, ABCF2, LMF1, DR1, RTCA, ACTR3, DMPK, LSM5, HNRNPA2B1, RPL13A, PNO1, NCOR2, UBR5, VPS4B, ZC3H7B, TPPP3, NPFFR1, MLN, EMX1, MAP2K3, DOLPP1, ARHGAP26, CALCOCO2, PCNA, MRPL15, ARPP19, SMNDC1, BCL2L2, FBXO9, PGRMC2, HDAC6, CSNK1A1, HSDL2, DNAJA2, TASOR2, LRRC47, HBE1, CDV3, CACNA1A, YWHAB, DLGAP4, PEPD, MRPL49, WBP11, PTPRCAP, PCNP, DNAJC9, NINJ1, FOXO4, TSHZ2, CXADR, PFDN2, MAPRE3, TRIP13, PRDX3, RAB22A, SRSF8, MEAF6, DPM1, PAK2, ITGB5, PCDHGA10, DYRK2, TFG, TMED10, FZD6, UPF2, POLR2K, EVX1, STAMBP, CTRB2, CDKN1A, SLC35A2, ANKRD36B, MAP2K1, DESI2, SYNGR1, MRE11, MAPK1, KCNQ1, CDC27, USP1, SLBP, CD24, ADAM28, PTK2B, NEIL1, SERP1, DUS2, STARD5, CDK4, HNRNPK, SARM1, PDCD10, CAND1, UBP1, SLC13A3, IQGAP1, CACNB1, DHCR7, HDGFL3, CEP57, DYNLL1, RMND5A, MORN1, CHERP, DDOST, CDHR5, STRAP, CD164, CLDN6, HS1BP3, PCBP2, KDM6B, MLF2, IDE, SOS2, H2AZ1, SH2D3A, FTCD, RBM12, LAT2, BNIP3, FKBP1A, HNRNPR, H2AZ2, LTBP4, TIA1, TRA2B, STRADA, DRG2, B3GNT4, CALML3, ATP13A2, P4HA1, DLAT, ZFYVE16, BCL2, LSM14A, AZIN1, SCN1B, RAP1GAP, EMC2, RBM26, EIF5, RBM8A, BCAT2, ZNF160, AKTIP, EPX, KDM4B, NOLC1, PVR, HMGN1, ANKRD27, RBM15B, CFAP74, HNRNPU, LRPPRC, PABPC4, TFB2M, NPTN, RECQL, STK38, RAD17, RAD23A, ECPAS, SYNCRIP, NOX5, VANGL1, PIGR, TSR1, RBFA, ETF1, ZNF175, PDLIM4, AARSD1, VEGFA, OR3A3, ZIM2, NDUFB2, SEMA6C, TMEM140, IDS, CKS1B, GTF2H3, DTX3, SLC26A1, AAAS, HFE, POGK, SELPLG, CYFIP2, TNFAIP2, AIP, EGLN1, PSME3, CPNE3, TMEM230, PHTF2, PSMB4, PDXDC1, SLC35E1, TPD52, DIP2A, PPP1R8, ZNF205, AQP1, RNF122, FEZ1, C3orf18, GADD45B, NOC3L, ZSWIM8, ZRSR2, GOLGA4, ACLY, DKKL1, CA7, PIP, PAWR, MAP3K11, MED16, PARK7, PARN, DRC11, MEX3D, PGF, PRUNE1, GLP1R, PODNL1, PRC1, XPOT, PDCD1, ZNF211, LAPTM4B, MEST, NMRK1, NCBP2, LIMCH1, PPFIA1, ADGRG3, ZNF587, WAPL, NCOA6, MMP17, SULT4A1, STK38L, DNAJC16, RHEB, GNAI3, MYO1C, XPO6, DNAJB6, AGAP2, PTCD2, DLEC1, MRPL3, SUGP1, OPRL1, RNF6, WDR26, COASY, SPN, RUNX1, SINHCAF, PRKDC, SHPK, LRRFIP1, PITRM1, SAFB, BFAR, SPA17, LTA, TDP2, DDX18, CLNS1A, DAG1, LARP4B, WIPF2, GAPDH, RARA, SIGLEC7, LYPLA1, CCDC6, CYB561, APH1A, CCR1, TBXA2R, GOLGA2, SGSM2, NANS, SOCS3, DIAPH1, CENPF, SFTPD, ALMS1, ZBTB7B, GSPT1, NGF, UBQLN4, FXYD2, SRM, IQCC, RAB1A, CSE1L, POMP, SYNE2, RHAG, CRY2, GOLGA5, RPL22, MRPS35, NFE2L1, ECHS1, APOC4, CEP55, PDIA4, SEMA6B, SEC62, LMNA, SMN1, COA4, PI4K2A, HERC1, TNS4, UBE2E1, DVL2, OGFOD2, CNBP, FUT7, RFC3

Column: 1471-2407-10-237-S2.XLS-Sheet1-Unnamed_7
Genes (8): FAM111A, TJP3, MED16, DDB2, CSNK1A1, PLEKHM1, ALG13, EZH1

Column: 1471-2407-10-237-S2.XLS-Sheet1-Unnamed_10
Genes (7): TRADD, LPAR6, TTC38, FANCI, DDB2, TRIP13, PLEKHM1
